Source: Rummagene, which extracts columns of genes from supplementary tables. Genes are given as human symbols even where the study used another organism, and not in the table's order.

Genes (19): BAG1 CRH CRHBP CRHR1 CRHR2 FKBP4 FKBP5 HSP90AA1 HSP90AB1 HSP90B1 HSPA1B HSPA1L MC2R MRAP NCOA1 NR3C1 POMC PPID PTGES3
Column: v1.xml-Table_1-GeneSymbol

Paper: PMC4412784
